Paper: PMC5410210
Source: Rummagene, which extracts columns of genes from supplementary tables. Genes are given as human symbols even where the study used another organism, and not in the table's order.

Column: 10549_2017_4181_MOESM1_ESM.docx-1-GENE
Caption: Supplementary material 1 (DOCX 33 kb)
Genes (19): EPCAM MSH6 BRCA2 CHEK2 CDH1 PTEN STK11 MLH1 BRCA1 PMS2 RAD51C NBN MSH2 TP53 PALB2 RAD51D BARD1 ATM BRIP1

Column: 10549_2017_4181_MOESM1_ESM.docx-2-Gene
Caption: Supplementary material 1 (DOCX 33 kb)
Genes (10): MLH1 CDH1 RAD51D TP53 ATM PALB2 BRCA2 BRCA1 CHEK2 RAD51C
